Gene lists read by software from the paper's tables and supplementary files (Rummagene). Names were converted to human gene symbols, whatever the organism studied; row order is not kept.

Genes (159): PMEPA1 POSTN SERPINH1 CXCL1 CALU LAMA3 PVR DPYSL3 TAGLN SGCB COL1A1 ABI3BP COL3A1 SPARC DCN TGFBI FUCA1 PDLIM4 FBLN1 VIM PDGFRB GPC1 OXTR HTRA1 DAB2 GLIPR1 FBN1 TNFRSF11B NOTCH2 ITGAV TFPI2 TPM2 CDH11 THY1 ENO2 MYL9 ITGB3 CAPG BGN TPM4 COL4A2 DKK1 COL5A3 ECM1 COL4A1 BDNF CCN2 SLIT2 SNAI2 TPM1 COL5A1 IL32 EMP3 GAS1 CD59 WNT5A LRP1 MATN3 MCM7 FBN2 GREM1 VCAN GPX7 FZD8 EFEMP2 PRRX1 FGF2 COL12A1 TGM2 RHOB TNFRSF12A MATN2 ITGA2 COL6A3 SERPINE1 NTM TIMP1 CALD1 FN1 MEST CCN1 GJA1 MMP2 FAP TIMP3 FAS MMP1 TGFBR3 CXCL8 LAMA1 SLC6A8 GADD45A TNC CD44 FBLN5 SFRP1 PLAUR NNMT FSTL1 COL1A2 PTX3 ECM2 FERMT2 SPOCK1 BMP1 WIPF1 LUM BASP1 PCOLCE APLP1 IL15 COL16A1 MAGEE1 PMP22 LAMC2 SLIT3 COL5A2 THBS1 GADD45B FSTL3 JUN LOXL2 CADM1 GEM IGFBP2 PLOD1 QSOX1 CDH2 TNFAIP3 PCOLCE2 THBS2 MYLK SDC4 RGS4 ACTA2 LOX CTHRC1 SDC1 PLOD2 IGFBP4 ADAM12 P3H1 IGFBP3 LGALS1 ID2 MFAP5 ANPEP TGFB1 AREG FOXC2 VEGFA LAMC1 COPA LAMA2 ITGB1 COL6A2 PTHLH ITGA5 DST
Column: Table_1.xlsx-Supplementary_Table_3-Unnamed_1
Caption: are “UV-response down”, “KRAS signaling up”, and “Epithelial Mesenchymal Transition” ( Figure 5A , **Supplementary Table 7**)  Complete list of enriched hallmarks identified by Gene Set Enrichment Analysis results from comparing basal-like breast cancers clustering either as EMT-up or partial-EMT in TCGA and Metabric  Click here for additional data file

Genes (136): SERPINE1 ID2 SFRP1 FAP VEGFC EFEMP2 DCN IL32 PLOD1 LGALS1 MMP14 ABI3BP JUN THBS1 FOXC2 PLAUR IGFBP3 SAT1 FBLN1 ANPEP TPM4 PLOD2 COL4A1 SERPINE2 TIMP3 CXCL1 COL1A1 CCN2 LAMA1 LAMA3 PTHLH NT5E LOX PMP22 MMP2 COPA WIPF1 FBLN5 COL4A2 PCOLCE2 FUCA1 BMP1 APLP1 NOTCH2 LAMC1 ITGA2 GADD45A ENO2 ITGA5 TGFBI TGM2 FGF2 BASP1 CALD1 NID2 SDC1 TIMP1 ITGB5 VEGFA SPOCK1 ECM1 PDLIM4 CXCL8 MYL9 SERPINH1 EMP3 VIM LOXL1 IL15 TNFRSF11B TGFB1 GPC1 COL7A1 LAMC2 COLGALT1 COL1A2 FN1 PCOLCE CD44 FSTL1 DPYSL3 ECM2 CALU GLIPR1 COL6A3 MATN3 MEST GADD45B AREG ITGAV ACTA2 FAS DKK1 MCM7 CDH2 CD59 FERMT2 PVR CAPG WNT5A SPARC THBS2 RHOB ADAM12 ITGB1 LOXL2 POSTN TAGLN COL16A1 ITGB3 PMEPA1 FBN1 NNMT TGFBR3 LRP1 DAB2 CCN1 SNAI2 IGFBP2 P3H1 COL5A2 FSTL3 IGFBP4 FLNA VCAN PLOD3 SLIT3 COL3A1 CDH11 SGCB TNFAIP3 COL12A1 TPM1 INHBA HTRA1 MFAP5
Column: Table_1.xlsx-Supplementary_Table_3-Unnamed_9

Genes (139): PDGFRB FBLN2 SDC4 IGFBP4 MMP14 TGM2 FBLN1 LAMC2 EDIL3 DPYSL3 LAMA1 VCAM1 ACTA2 TNC COL6A3 SPP1 GPC1 FZD8 TFPI2 GADD45A PLOD2 MYLK CALD1 MEST CD44 PVR GREM1 MSX1 PTX3 ITGA2 IL32 SPOCK1 FMOD RHOB DST GAS1 CCN2 IGFBP3 APLP1 COL3A1 CRLF1 FOXC2 GLIPR1 LAMA3 WIPF1 TNFAIP3 COL5A3 COL4A2 NID2 SAT1 DKK1 FERMT2 POSTN COL12A1 TGFBR3 ENO2 ITGA5 CCN1 MMP2 CAPG WNT5A ITGAV COL5A1 CDH2 PLAUR FBN2 EFEMP2 TPM2 FSTL1 COL1A2 GEM PFN2 P3H1 SLIT2 COL16A1 COL6A2 LOXL2 IL15 FSTL3 NTM CALU TIMP1 PPIB PCOLCE2 BDNF HTRA1 VIM ITGB5 TIMP3 CADM1 ITGB3 THY1 QSOX1 PTHLH INHBA THBS1 VEGFA MYL9 PMP22 COL1A1 GJA1 GADD45B TGFBI DAB2 OXTR PLOD1 SFRP1 FN1 ID2 LAMA2 COL5A2 SNAI2 TGFB1 SERPINE2 ADAM12 FGF2 LOXL1 FBLN5 SDC1 RGS4 EMP3 COL4A1 CXCL8 BGN SERPINE1 AREG ECM1 TPM1 IGFBP2 COL7A1 FBN1 MFAP5 SPARC CD59 CAP2 SLC6A8 MATN2 TAGLN GPX7
Column: Table_1.xlsx-Supplementary_Table_3-Unnamed_17

Genes (260): MT1E PDGFC ARHGAP8 EVA1C STOM ADGRF1 OAS3 MAP7 CCNA1 ADAMTS7 PRRG4 FGF2 EPHB2 COL8A1 CADM3 OVOL2 JAG2 ADAP1 IL17RE MAL2 C6orf132 ERBB3 RPS6KA1 RAPGEFL1 STK38L ERVMER34-1 TACSTD2 STX2 ERMP1 KCNMA1 S100A14 MYO18A SKP2 DLK2 GRAMD2A SORL1 EVPL CAPN5 MARVELD3 AP1S3 RUNX2 RASSF8 SLC6A11 TFPI FERMT2 ZNF469 UGDH IGFBP7 SHISA9 NRP2 PRAG1 IMPA2 PTGFR IGFBP4 ABHD17C FBLN1 FBLN5 SDR42E1 C1orf116 ELK3 LPIN2 SLC26A2 NAV1 PRKCA ST3GAL2 MBP HR CCPG1 MMP19 CKMT1A ANXA3 TSPAN1 RABGGTA NECTIN3 KDF1 CDH1 KRT16 TGM1 MIOS FOXC2 ZEB2 RGL1 FXYD3 RAB25 CBLC B3GNT3 RPS6KA2 PROM2 ESRP2 MYL9 MREG CDH2 CREB3L2 DLC1 ADAMTS6 RTKN LBH SIK1 OCLN NBEAL2 CGN IKBIP SACK1B IFI30 VIM ST14 WNT5A MAP1B SLC27A3 COL4A1 PPP1R3C LLGL2 SYNE1 MBOAT1 RDH13 COL5A2 EPHA1 MARCKSL1 GALNT18 SRPX NXPE3 ANGPTL4 ALCAM LMCD1 AMIGO2 ZEB1 TMEM238 EML1 FBN1 WNT5B NBL1 MARVELD2 KDELR3 MAPK13 GLIS3 CSF1 COL4A2 DUSP1 WIPF1 NRP1 FRAS1 PLEKHH1 CASZ1 CALU SEPTIN6 CELSR2 UNC13D TMC4 SHISAL1 TWIST1 MYO5B GLIPR2 GRB10 SPTBN2 GFOD1 GDF11 CCN2 DOCK10 PTAFR CRYBG2 CXCL16 PLPP3 EPN3 AVPI1 KLK5 CRACDL TRAM2 LIFR CPM P4HA3 FJX1 CD9 INSYN2B GFPT2 POPDC1 CDC42BPG COL1A2 COL1A1 ZCCHC24 SQOR EPS8L1 KRT15 TMEM45A VSIR GLRX GPRC5A SYNGR2 AP1M2 SPOCK1 CTSV TMEM79 NPDC1 KRT6B NEDD4L TBX3 ARAP2 ADIRF PHTF1 CNTNAP1 TRIM29 HMOX1 PLOD2 SLC1A4 PGM2L1 ANKRD28 CAVIN2 SH2D3A CDC50B MROH6 SRGN SAA1 LAD1 DAB2 GYPC SERPINE1 SFN GRHL2 PCDH9 SKIL ZCCHC2 EPCAM SRGAP3 RAPGEF5 SOX15 EPPK1 ABCA12 ABLIM1 FGFBP1 CLDN1 TMEM263 TBX18 S100A2 ITGA5 CLDN4 DSC2 PGM3 MTARC1 RECK KRABD2 MST1R ESRP1 VASN METRNL NREP SNAI1 DGKI SYDE1 SNED1 PKP3 CCN1 EPGN ORAI2 PID1 ADAM19 SPOCD1 AZIN2 ANGPT1 ITGB3 LRATD2 ANXA6
Column: Table_1.xlsx-Supplementary_Table_4-Name; Table_1.xlsx-Supplementary_Table_6-Name

Genes (260): TMEM45A FJX1 NECTIN3 MYL9 ST3GAL2 PGM3 ESRP2 LLGL2 ARHGAP8 VSIR METRNL FXYD3 CGN GYPC PLOD2 PRRG4 SLC1A4 PRAG1 CALU ANGPT1 PTGFR RUNX2 LMCD1 OVOL2 PGM2L1 MAP1B CRYBG2 UNC13D ADIRF KLK5 HR ERBB3 NPDC1 SAA1 CBLC UGDH KDELR3 EML1 ABCA12 COL1A1 RECK EPS8L1 LRATD2 COL8A1 EPPK1 ZCCHC2 ARAP2 TMC4 TBX18 ELK3 NBEAL2 SFN IKBIP KRT15 SOX15 INSYN2B ADAMTS6 NRP2 ZNF469 IGFBP7 MARVELD3 SORL1 SERPINE1 AP1M2 GFPT2 DAB2 CD9 SHISAL1 FBN1 FBLN5 RTKN MAP7 SACK1B ZCCHC24 TFPI ADAMTS7 OCLN NAV1 GRAMD2A KRABD2 SKP2 TSPAN1 NRP1 CRACDL WIPF1 MST1R CLDN1 CSF1 MYO18A SYNE1 COL4A2 ITGB3 AVPI1 MBOAT1 NEDD4L PCDH9 GDF11 CCPG1 GLIPR2 FERMT2 SDR42E1 TGM1 RGL1 SYNGR2 EPN3 PLEKHH1 DOCK10 MARCKSL1 TRIM29 C6orf132 MYO5B CXCL16 ANGPTL4 PTAFR CCN1 PROM2 SYDE1 FOXC2 SRGN SQOR ZEB1 S100A14 RABGGTA PRKCA LOC102724428 TRAM2 CNTNAP1 ZEB2 SLC27A3 ANKRD28 DLK2 MARVELD2 SEPTIN6 RAPGEFL1 IGFBP4 ADAP1 VASN DLC1 MROH6 MBP OAS3 IMPA2 PKP3 COL5A2 S100A2 SLC26A2 ITGA5 CKMT1A GLRX TMEM238 CADM3 CTSV SRPX P4HA3 EPGN AZIN2 RASSF8 CLDN4 LIFR ABHD17C IL17RE FGF2 GFOD1 ANXA6 GPRC5A FGFBP1 MMP19 GALNT18 AMIGO2 EVPL SKIL RPS6KA1 SPOCK1 CREB3L2 EPCAM TMEM79 CPM COL1A2 PDGFC CCN2 SHISA9 NXPE3 PPP1R3C C1orf116 TBX3 GLIS3 CDH2 LPIN2 TACSTD2 SNAI1 CDH1 RAPGEF5 IFI30 SPTBN2 CAVIN2 ADAM19 MAPK13 POPDC1 WNT5B STOM ADGRF1 KRT16 KDF1 LBH ST14 VIM CCNA1 MTARC1 EVA1C PLPP3 KCNMA1 FBLN1 DUSP1 ORAI2 RDH13 PHTF1 SH2D3A COL4A1 GRB10 RAB25 ERMP1 B3GNT3 TMEM263 CDC50B DSC2 CELSR2 NREP SLC6A11 MREG RPS6KA2 CAPN5 SPOCD1 STK38L SNED1 PID1 ESRP1 ANXA3 ABLIM1 HMOX1 DGKI FRAS1 EPHB2 CDC42BPG WNT5A JAG2 TWIST1 AP1S3 MIOS ALCAM SRGAP3 ERVMER34-1 CASZ1 STX2 MT1E LAD1 SIK1 EPHA1 MAL2 GRHL2 KRT6B
Column: Table_1.xlsx-Supplementary_Table_4-Identifier; Table_1.xlsx-Supplementary_Table_6-Identifier

Paper: PMC10726128
